Paper: PMC8941261
Gene lists read by software from the paper's tables and supplementary files (Rummagene). Names were converted to human gene symbols, whatever the organism studied; row order is not kept.

Column: mmc4.docx-0-Unnamed_1
Caption: Supplemental Table S2
Genes (230): A1BG, ABI3BP, ACAA1, ACYP1, AHSG, AIMP1, ALDOA, ALDOB, ALDOC, AMBP, ANXA1, ANXA2, ANXA3, ANXA5, AOC3, APOA1, APOA2, APOA4, APOB, APOC1, APOC2, APOC3, APOD, APOE, APOF, APOH, APOL1, APOM, ARSB, ATRN, AXL, AZGP1, BASP1, BTD, C1QA, C1QB, C1QC, C1R, C1RL, C1S, C2, C6orf58, CCN2, CCN6, CD109, CD14, CD248, CD44, CD59, CD5L, CD93, CFB, CFHR1, CFHR2, CHAD, CILP, CILP2, CNBP, CNDP1, COMP, COTL1, CPN2, CSF1R, CSPG4, CTSV, CYP21A2, DAG1, DCD, DCN, DECR1, DKK3, ECM1, EEF1G, EFEMP1, ENPP5, ERVMER34-1, F13B, FABP4, FABP5, FBLN1, FBN1, FCGBP, FCN3, FETUB, FKBP3, FLNA, FN1, FOLR2, FSTL1, GCSH, GGCT, GMFB, GNPNAT1, GNS, GOLM1, GP1BA, GPX3, GREM1, GSTA5, GSTM1, GSTM3, GSTM5, GSTO1, GSTP1, HABP2, HBB, HEBP2, HGFAC, HRG, HTRA1, HYOU1, ICAM1, ICOSLG, IGF1, IGF2, IGFBP2, IGFBP3, IGFBP4, IGFBP5, IGFBP6, IMPA1, ISLR, ITIH1, ITIH2, ITIH3, ITIH4, KLC1, KLKB1, KNG1, KRT82, LAMA5, LAMP2, LBP, LCAT, LDHA, LDHB, LMNA, LRP1, LTBP2, LUM, LYVE1, MASP1, MASP2, MBL2, MCAM, MGP, MMP2, MMP3, MOAP1, MRC2, MRS2, MYH15, MYLK, MYOC, NINL, NME1, NPC1, NPC2, NUDC, ORM1, PARK7, PDIA3, PDIA6, PEBP1, PEBP4, PEPD, PGAM1, PGK1, PGS1, PI16, PLD3, PLTP, PON1, POSTN, PPBP, PPIA, PRDX1, PRDX2, PRDX4, PRDX6, PRG4, PROC, PROCR, PROS1, PROZ, PRSS3, PTGDS, PTPRJ, PZP, QSOX1, RGN, RIDA, RRP1, S100A6, SAA4, SCN2A, SELENOP, SELL, SERPINA1, SERPINA10, SERPINA3, SERPINF1, SERPINF2, SHBG, SLC25A6, SPAG1, SPTBN1, SSH2, STMN1, THBS3, THBS4, THRB, TIMP1, TIMP2, TKT, TLN1, TNXB, TPPP2, TUSC2, TXNL1, TYRP1, VAPA, VASN, VCAM1, VCAN, VNN1, VSIG4, XPNPEP1, ZFHX3, ZHX3
